Source: Rummagene, which extracts columns of genes from supplementary tables. Genes are given as human symbols even where the study used another organism, and not in the table's order.

Genes (6): GCLM, NQO1, AKR1B10, GCLC, GAPDH, AKR1C1
Column: CAM4-5-2678.nxml--Primer
Caption: the comparative CT method. The primers used for this study were listed in Table **1**  Oligonucleotide primersGAPDHKeap1Nrf2NQO1GCLCGCLMAKR1B10AKR1C1

Paper: PMC5083719
